Gene lists read by software from the paper's tables and supplementary files (Rummagene). Names were converted to human gene symbols, whatever the organism studied; row order is not kept.

Genes (2144): SMARCC1, AXL, SRRM2, ABI2, GAK, EPRS1, SH2D3A, ABCC1, FYN, RPS28, SYNM, COPA, KIF13A, PCYT1A, FOXO3, OSBPL8, RGS19, NUP153, RBM14, SLC2A1, SSH1, ATP2A2, FAM8A1, STT3B, PRRC2A, TMUB1, ATXN2L, RPL13, RTTN, PRPF40A, SYVN1, SAP30BP, EPC1, SRCAP, OCLN, DNTTIP2, CHAMP1, SPTAN1, SSH2, NCOR2, SPRY4, NUMA1, ZCCHC8, PIEZO1, ELAC2, GRIPAP1, RIF1, HSP90AB1, MICAL3, ARFIP1, DPYSL2, STAT3, PRC1, PPP2R5A, PARD3, SORT1, UIMC1, ATF2, TARDBP, TGS1, TERF1, PLCG1, PSMA5, EZH2, UVSSA, PRKAA2, GCFC2, MNAT1, PRICKLE2, CLDN3, NUP88, TPD52L2, HNRNPK, RNF19A, CCDC61, PACSIN1, EIF4G3, DAXX, RPL30, TSC22D3, STAT5B, EPN1, PRPSAP2, KLF16, NECTIN2, ERBB2, TRIM37, B4GALT1, ASAP1, WDR59, MAVS, SUMO1, BCKDK, HLA-B, SMG1, TLK2, PACSIN3, KLHL22, MTMR2, REEP4, PDLIM2, CNKSR1, GRAMD2B, ABCA1, NUP205, TTC39B, ZFAND2B, MTDH, ZNF322, PDCL, FAM117B, C11orf68, ITPRID2, CEP131, CSRP1, HJURP, PPFIA1, JMJD1C, MAP3K3, EIF4H, JUNB, AJUBA, CCDC85C, USP20, HEG1, FGD1, ATXN7L3B, LENG1, MIDEAS, FOXO1, PDE4A, MCRIP2, NBR1, RABGEF1, MED19, RNF4, SUN2, NFIX, CLDN4, CLNS1A, HELZ, BLOC1S3, CYFIP1, MBP, WNK1, CSNK1G3, TAF2, MACF1, ELL2, UBR5, ERC1, PCNX1, NAV1, ALAD, ORC6, EPB41, LEO1, INO80, ATP13A3, OSTF1, SLBP, CASZ1, NRBP2, MTMR3, OFD1, PIKFYVE, LRFN4, WIPI2, RIPOR1, MEX3C, RTN4, GTF2I, HDAC7, ZBTB21, PRPF38B, RRP1B, VPS13D, AGTRAP, NEK6, TERB1, RPTOR, LSR, ELOA, AMBRA1, ZMYM3, SACK1G, NHS, TMEM238, NAGK, AKAP13, CA9, PFKFB2, LSM14A, ZNF629, NONO, SDCBP, BCKDHA, RBM10, TTC4, ARFGAP1, CXXC1, RBBP6, SYNJ2, HECTD1, C1orf35, ELL, SPHK2, SMAP2, SGPP1, EMD, EDC3, BAIAP2, RRP9, CDK16, XPR1, INPP4B, TP53BP2, RPS6KC1, MYLK, PTPRK, CLCC1, ABI1, ATAD1, CAMKK2, BCAM, GTSE1, VCL, DDX55, KMT2C, SNX9, LATS1, VCF1, RPL23A, NR1D1, SON, KDM1A, CLTC, PTOV1, PTPRG, LARP4, MORC2, PPIP5K1, WDR62, CRIM1, FAM171A1, DDX54, MED1, CDK7, APPL1, AHSG, ANKS1A, PALLD, DENND4C, CCR1, CTU2, AUP1, SH2D4A, ACTR8, DISP2, GNG12, NUCKS1, BCL7B, MIGA2, EIF2A, PWP1, MMACHC, DYNC1LI1, HERC1, MAP4K4, MDN1, NFIC, PJA1, ANKRD62, ZNF280D, DLGAP4, IL17RA, ATP11C, CENPA, LRRFIP2, TNIP1, SPRY2, CHLSN, CDCA5, EDC4, CCNYL1, TOR1AIP1, WFS1, HSPB2, CSF1, WDR33, OSBPL1A, TTC28, SFT2D2, OARD1, C1orf56, CLN3, IFI16, ALYREF, CXorf38, FNBP1L, NOC2L, RBM12B, CCDC86, TFPT, PPHLN1, RCSD1, DENND1A, RANBP2, HNRNPU, GALNT5, KIAA1143, YLPM1, SCARF2, ZDHHC8, LRCH3, ANO8, BRWD1, RUNDC1, VIM, MIER2, METTL18, ARHGAP12, RAB11FIP1, AMOTL1, FNBP4, TOM1L1, MINK1, ITPKA, ADAM8, SFSWAP, HDGFL2, EML4, SMARCC2, HNRNPA1, PRKCA, NUP98, ERF, LARP1B, STARD10, MBD1, CBX3, MIA3, SHROOM3, UBR4, DSN1, ARHGAP32, ATP2B4, ZNF318, GSK3A, TBC1D22B, ANO6, ZNF446, SRSF8, BCR, MCRIP1, SSR3, ITGA6, KDM2A, RAPGEF1, TJP3, ERCC5, LRBA, HACD3, PI4KB, INTS1, AFAP1, M6PR, HDAC4, AKAP8, GNL1, SIN3A, RRAS2, CLASP2, FKBP1A, BCLAF1, KHDRBS1, YPEL5, BOD1L1, TESK1, SRSF9, DDX10, SACK1H, CHMP2B, ZRSR2, BRWD3, CARHSP1, CHPF2, CCNY, BAIAP2L1, RFX1, MPHOSPH8, SLC2A12, UNK, SP3, PPP1R7, CATSPER3, PXN, EFR3A, ARMC10, LIN9, SLC39A10, TWF2, RALGPS2, MMS19, PI4K2A, DHCR7, SNW1, NCOA5, WRNIP1, RRP8, DDX41, ZBTB11, SPTBN1, ZFP36, ARHGAP23, DDX21, ZNF280C, LEMD3, BAZ1A, SH3BP2, TANC1, TMEM45A, PRRC2C, NEK9, DDX42, DNPH1, RBMXL1, MDC1, UBXN7, TAF15, AGAP1, NDRG2, KPNA2, PUS1, FZD3, SGTA, ATOSB, PLEC, YAP1, AGTPBP1, CAMSAP1, TRIOBP, IRS1, ADAM10, ARHGAP29, TOE1, NOP2, PLLP, UBE2E2, SEMA6B, SELENON, ENAM, LMNB1, PDLIM5, APBA3, MORF4L2, TOPORS, TTC7A, TBC1D5, SAAL1, TOMM70, SIK3, BMPR2, WIZ, MTMR4, BCAR1, GIGYF1, ATG9A, FKBP15, AAAS, PTPRU, SMARCAD1, YTHDC1, MARVELD2, PKN1, ZFP36L1, TPCN1, ZNF768, ARLN, BCL3, KAT7, EHMT2, RPS14, LIN37, PLEKHM2, EP300, RRN3, TRA2B, MAP1S, ZNF687, TP53I13, ADD1, DPM1, MATR3, GLCCI1, TMSB4X, ARMCX2, PIP4P2, GAPVD1, SAMD4B, RAB25, S100A16, ABL2, BNC1, UNG, NUP35, ACOT8, TCOF1, RNF11, VPS51, TBC1D10A, CCDC137, TKT, TTC7B, MTX1, EFHD2, NUP133, AHNAK2, PPP4R3B, ARHGEF12, NUP93, PPRC1, TNRC18, MPDZ, TSR3, ETV6, PA2G4, EPN2, CLK2, IFIT3, HNRNPA0, LZTS2, CFL1, MARCHF7, NUSAP1, LLGL2, COL17A1, CLK3, ADAM22, KCNQ5, SEC24D, TTYH3, NEDD4L, ABCC3, RLIG1, PPP1R12A, SP100, RALGAPB, SF3B1, CMKLR1, SEC22B, CDC23, MYO1C, CDC42BPA, HRNR, YTHDF2, GABPA, TBXA2R, PDCD6IP, USP16, CDR2L, COIL, MED24, NFATC2, GPATCH2, SENP3, LARP1, DCBLD2, LEMD2, ERBIN, KPNA4, SOS1, CDK5RAP2, CYLD, CENPE, SRP68, CD44, PTPN12, PFKP, CD2BP2, MID1, INAVA, SLC9A7, SCRIB, C1orf226, GOLIM4, CDC42BPB, ARID4B, TELO2, IFT54, PABIR1, PHF12, BABAM1, SEMA4B, ARHGEF17, SEPTIN9, SEC62, KIDINS220, CAMSAP3, AEBP2, STX1A, KIF1B, MTCL1, PRKCE, DBN1, DNAJC17, RBSN, CAVIN3, DYNC1I2, PTPN11, NCOA4, GMIP, RASA3, MGRN1, PRKAA1, ZBTB12, REPS1, TRAF1, TNFRSF19, OTUD4, LDLR, DLG1, TMEM131, GIPC1, EPB41L1, SMYD5, VIRMA, ZC3H13, SETD1B, SCLT1, ARHGEF18, SLX4, TMEM184B, NOS1AP, TRIM44, TRMT1, SPRED2, CDC42EP2, XPC, YWHAQ, WDR3, NOTCH2, EIF5B, EP400, FADD, C1orf21, LIG1, PCNT, ATP11B, OPTN, FAM219A, PCBP2, PCDH1, DTX3L, ANXA2, WRAP53, SNTB1, RTKN, DNAJC30, LRATD2, SAMD1, DYNC1H1, ZNF462, ASPH, TIAM1, FBXW7, PGBD3, ADNP, MAST4, TRAF7, EVI5, PTPN21, ITGAV, KRT8, ABLIM3, SH3BP4, ETS1, ADAMTS15, CEP78, CSNK1E, LPIN1, FAM76B, RRP12, TGFBR2, MED14, TOX4, SSBP3, EPC2, FARP1, BAD, ATP2B1, RABL6, LRRFIP1, LRRC47, ILDR2, ARAF, ASPM, ACBD3, BORCS8, ECE1, DSTYK, ARHGEF11, ARID1A, RUNX1, KANSL1, OSTM1, BRD1, CPEB2, NCOA3, ANKRD27, OBSL1, TFG, RBM39, MRPL15, TRIM24, EPS8L2, SSRP1, ARL6IP6, EEIG1, SSH3, SORBS3, KMT2A, DTX2, TNK1, SPRED1, ATP8B1, YIPF6, PCYT2, TSC2, TRIM56, RAB11FIP2, PAK1, CCRL2, UNC93B1, KAT8, KRI1, TTYH2, DHX16, TPD52L1, BRIP1, NRP1, TRA2A, ERCC6L, ARAP1, SMCR8, ZFAND5, TBC1D4, MCM4, ANKRD11, EPPK1, PRKD2, RHBDF2, NES, ITGA2, BBC3, HTATSF1, XPO1, LSM11, SF3B2, SREK1IP1, ZNF778, SUZ12, STK10, KAT6B, SPAG9, FBXW5, UBL7, USP42, PPP6R3, MTFR1L, ATP2B2, HARS2, BICD2, NEDD4, MEPCE, UPF1, TMEM123, ACAT1, GPR39, WWC3, BAG3, PLEKHG5, PRP4K, PRKAG2, BAHD1, ATXN2, CDK11B, SLC26A2, BRF1, UHRF1, PSEN1, RECQL5, SUPT6H, BCAR3, GPAM, ADCY6, AHDC1, RELCH, BIN1, ZBTB7A, ZC2HC1A, BAG2, SPECC1, TMEM63B, ANKRD50, CEP41, USP9X, PLEKHA3, COG7, PTMA, LPAR1, RIPK1, LASP1, PCGF6, TLE3, PKD2, TAOK2, SYTL4, RBM6, FXR1, GPSM3, MEF2D, ERICH1, RBL1, PNISR, GTPBP1, PEX1, NCAPH, TRERF1, AKNA, ABCF1, EVA1A, PPP4R1, AGAP3, ZCRB1, STMN1, PCSK9, SLC17A5, SYNPO, MXRA7, FOXJ3, MLPH, PLEKHG3, SNRNP70, MACO1, CCDC82, ATRIP, UCHL3, SPEN, NSMAF, ATG2B, OSBPL3, NDUFV3, JPH2, LNPEP, CMTM4, LRRC8A, CCDC8, ENTR1, INCENP, RANBP3, MUS81, KRABD3, ARFGEF3, SNTB2, ATAD3A, PABPC4, MAP7D1, ARHGEF28, ZNF638, ELK1, SNX18, CRACDL, SLC12A2, PTS, STX12, DENND2B, OTUB1, ATP2C1, TBC1D2, SLC4A2, PDE8A, PSMA3, GTF2F2, UFL1, PALM2AKAP2, UBE2J1, CHD3, PHLDB2, MECOM, HIPK2, RMDN3, OSBPL6, KDM4A, NCOR1, COG3, KTN1, MYH10, NMD3, MYO1E, BRCA2, C6orf132, KLC4, TMEM11, HNRNPAB, EGFR, SYCP1, MED12, VAMP4, HNRNPC, ADAM19, USP10, CADPS2, ZC3H4, FBXL2, BRINP1, TIMELESS, CASC3, STIM2, HOMER3, ITSN1, IKBKB, SIPA1, TBC1D10B, WDR12, CCNL2, WWC1, MARCKSL1, SRC, HECW2, PLXNB2, NDRG3, LARP4B, CDK13, RNPC3, KHSRP, MCM2, ATAT1, UBE2E3, KIF2C, DNM3, LARP7, NUFIP2, AMOTL2, CDC5L, MAP2K2, NOP16, CENPU, YEATS2, DMXL2, PLEKHF1, NIFK, USP24, WBP1L, ZNRF2, CGGBP1, FUNDC1, MFF, ANK1, TFPI2, BAP1, ADRB2, ATXN1, ATG2A, GOLGB1, CROCC, CLIC6, ADGRG4, KIF23, SUPT5H, AHCTF1, ECHDC1, PRR11, RFTN1, CASKIN2, RHBDD1, PPP1R3F, PWWP2B, INO80B, TBC1D17, PEX10, DVL1, DOT1L, IRF2BPL, WDR55, UBE2V1, SETD2, ZNF593, PITPNM2, STIM1, HLCS, ABCC4, LRCH4, ZMYM4, SYNE1, FOXK2, RHBDF1, FBXO28, SHANK2, MKI67, EIF3F, NFKB1, SCAF4, PHACTR2, SASH1, TFE3, STARD8, EIF4B, MAGI1, TNFRSF14, DDX17, TAX1BP1, DDA1, LY75, KRT80, PDE7B, ADAM17, ZBTB22, NMNAT1, DLG5, MRPS17, KIF13B, TUSC1, ZZEF1, BAZ1B, APC, ZBTB20, VCP, RPL37, KIAA0930, TRIO, MYO9B, DKC1, KIAA0586, BBLN, DOCK11, PAK4, GATA6, SH3BP5L, CNNM3, ZEB1, ALS2, TBC1D22A, EEF1G, HNRNPA3, CNNM2, FOXK1, MED10, MED26, SRF, ICE1, NISCH, PLIN3, MYCBP2, FIP1L1, PDS5B, PGAM1, RAPGEF6, ZMYND8, ECPAS, PURA, ARHGAP35, DCAF6, AFAP1L2, CLIC1, EPS8, ANKIB1, HNRNPM, KLC3, FUBP3, BEND3, KXD1, BMS1, RGL2, COL5A1, TOR4A, PHF1, WDR20, MAFK, QSER1, HSP90AA1, HASPIN, MCMBP, FKBP4, MAGED2, TBC1D25, EEIG2, TTN, SIRT1, EPB41L2, TLN1, FCHSD1, U2SURP, LARP6, LATS2, PGRMC2, LRP6, NF1, CERT1, GDF15, PACS1, WIPF1, PI4KA, CDC42SE1, DIDO1, ZNF185, MYC, ARHGEF10, SEMA4D, ZC3H12C, EPHA2, ALDOA, TXLNA, STK32C, AHNAK, SUPV3L1, PLAA, TJP1, MADD, GRAMD1A, TRAK2, MPLKIP, ATP11A, GADD45GIP1, SRP72, MAP3K7, POM121, ULK1, PTDSS1, PRMT7, CD276, DVL3, DOCK9, TMEM59, PHTF2, IRS2, RAB11FIP5, CDK17, TEX2, SCAP, TP53I11, ABCA2, AAGAB, TMEM201, ANLN, RAI14, GPRC5A, CENPB, G3BP1, SMC3, CARD10, GPN1, PPIG, CRK, RBM33, MAPT, YBX3, FXR2, STK11IP, ITGA3, PLCD1, PDCD4, JADE2, GON4L, BCL7C, RALGAPA2, KDM5A, BUD13, ZBTB44, SMIM1, SOWAHC, ZC3HC1, RIOK1, AMOT, TAB3, PTPRA, CHMP3, CIC, PPP6R1, ZFC3H1, FLG, MTA2, NELFE, RAD9A, KLHDC4, MAPK14, SSX2IP, L3MBTL2, MVB12A, OTUD7B, ESS2, CCDC85B, BCORL1, MPND, SHCBP1, TOM1, RICTOR, RBMX, SIPA1L1, TNIK, NFIB, MAD1L1, FNTA, PANK2, USP11, CENPT, SLC9A8, EML3, PARD3B, F3, RERE, TBC1D9B, EIF2AK3, TRIP12, SHROOM2, SEPTIN7, TRIM47, AKAP11, CDKN1A, CALR, ZNF316, ATN1, AP3D1, PML, SEC31A, PIK3C2A, RIN1, SMC4, HNRNPUL1, VTI1B, SDAD1, MAP3K2, KRT18, ZHX3, MISP, TMF1, ARFGAP2, BET1L, DNAJB6, DNMBP, TMCO1, IQGAP1, EIF3B, RAMAC, AFF1, VSIR, CTNNB1, EVC, NUP107, PDLIM4, RAF1, DNAJC5, NUMB, C2CD5, TCEA3, NCKIPSD, PLCB3, FAM169A, ZNF358, TMEM179B, OSBPL11, SCFD1, PLK2, EPB41L5, ESYT1, SQSTM1, USP39, PNPLA6, SMG9, EEA1, SNX8, ANKRD17, TACC2, PJA2, MICB, YRDC, CD74, CHERP, SPRY1, SLC9A1, SNTA1, SHB, TPRN, PGRMC1, LUC7L, PLEKHA7, ABLIM1, RUSC2, ABHD16A, CHTF18, ZNF507, CTTN, PPP1R2, USP7, UTRN, SEC16A, PLEKHG4, PKP3, NOLC1, DSP, PPP1R16A, THRAP3, RNF169, RALY, SUPT16H, IWS1, H1-0, TIAM2, FRMD4A, ESF1, TCEA1, VANGL1, RBM8A, FASTKD2, TGOLN2, ZFYVE28, CPSF4, LMBRD1, CEP89, CKAP4, CTPS2, ISCA2, ARPC3, SERBP1, TACC3, MSANTD2, KLF6, HIVEP2, NSMCE3, TCP1, SLC35A5, RPS6KA4, AFDN, TPBG, COLGALT1, ATP13A1, RASAL2, BTBD9, ARHGAP39, H2AX, TOM1L2, SH2D5, DDI2, RNH1, TP53BP1, RFFL, HMGN3, TRAPPC14, DYRK1A, FOSL1, SCAMP2, GIT1, JAG1, EIF4G1, DAP, AKAP1, RACGAP1, OSBPL5, KMT2B, PKN3, PHACTR4, ZC3H11A, NOL8, EVPL, HIRIP3, TFIP11, C19orf47, CANX, EXOC1, PPP1R14B, PLEKHN1, TMEM41B, NAA30, COTL1, SMPD4, TMPO, ZRANB2, CIT, CDC42EP1, FTSJ1, CDC27, BAG6, LRP5, ARHGAP45, DYNC1LI2, SCAF11, NAA38, FRMD6, RBM5, H1-4, EVI2A, MPRIP, SLC25A46, KLC2, PITPNM3, PIAS1, NOTCH1, SCAF1, DENND4A, C9orf78, DIP2C, CAMSAP2, NFATC2IP, RNPS1, KIRREL1, SRSF10, AP2A1, ERRFI1, MTA1, MRE11, MTCH1, COL4A2, SKA3, GPR68, MNX1, ASH1L, RBM7, RP2, ZC3H14, TMEM237, RB1, RBL2, DCP1A, WIPF2, REPS2, PPP1R3D, PLPP3, MYOF, EIF4EBP2, USP47, STX10, BORCS6, ATF6, EMSY, ASAP2, CCDC97, FBXL20, IRF2BP1, SPTBN2, RNF20, GAS2L1, OTUD5, SPG21, STX7, BOP1, NCAPD2, ARHGAP27, MCM10, RBM15, ZFYVE26, NR2C2, IL6ST, EIF3A, MAP3K1, CCDC167, TEAD3, TOP2A, ISCU, PTGES3, RAD23B, TBL2, GPD2, ZNF106, CLMP, ADAR, PPFIBP1, TESK2, ZFP36L2, RANBP10, WAC, POLR1E, TRAPPC10, HCFC1, ZC3HAV1, FLNB, TPR, SLTM, TOP2B, RRAGB, CTNND1, RETREG3, DUS3L, PRKD3, VRK3, SMARCA5, PHF3, POLR1G, PTPN14, HNRNPA2B1, SLC43A2, SLC7A4, TRIM28, ARMCX3, KIAA1217, TYK2, CIRBP, CUL4B, KRT19, EIF4EBP1, BRD9, ZNF217, FRS2, FAM110A, SYNJ1, TRIM33, HIVEP1, ARHGAP10, ZNF608, RBM15B, FBXO38, CARS1, SNX33, EXOC2, HGS, RAB7A, SLC43A1, CLK1, DNAJC1, FAM174C, TMEM192, PROSER2, ACLY, SLC35F2, DENND4B, PAGR1, BYSL, KIF4A, KIAA1328, ITCH, DSTN, WWC2, OLFML2A, ADGRF5, RALGAPA1, VEZT, ZDHHC5, MLF2, GTF2F1, CPAMD8, LIMCH1, LRP12, CNKSR3, CDK12, R3HDM1, SMURF1, S1PR2, IGF2R, CLIP1, CHAF1A, CYBRD1, FRMD5, CBARP, FZD6, MOCOS, CNOT12, PHLDB1, DOCK7, RANBP3L, NUP214, SP140L, MICALL2, MAP2K7, PGM2L1, MAP2, ARFGEF2, FUBP1, KIF24, CENPC, CNOT2, PARD6A, PSMD11, GPS1, ARCN1, DDX5, NIBAN1, NDRG1, DDX3X, FYRD1, PTK2, CD99L2, PPIL4, SRSF2, SRRM1, HMGA1, TRAFD1, EEF2K, COPRS, TMBIM1, AQP1, ZC3H18, NCOA6, MET, PEAK1, PACRGL, DPYSL3, TSPYL2, RPS6KA3, MAP1B, EIF6, ARGLU1, SNIP1, PPP1R13L, EI24, SEMA4C, H4C1, SHISA2, RBM34, FLNC, PLEKHA6, DCAF10, DMTN, RPRD1A, JPT1, RAD50, SRRT, POC5, WDR7, KRT7, ZDHHC20, DBNL, CREBBP, CWF19L2, RGS12, PPP1R37, SNU13, BZW1, DTD1, OGFR, PATL1, PTDSS2, TMEM94, WASL, RIOK2, TFRC, HERC2, MLLT10, CENPF, ULK2, SMIM13, HMOX1, WDR26, DAB2IP, UBE4B, MPZL1, SP1, GOLPH3, RTN3, MINDY1, JCAD, KANK1, SH3PXD2A, PSMD2, LGALS3BP, AGFG1, ANKRD52, SCAMP1, RREB1, AMFR, ATP6V0A4, PAXX, KANK2, IER3, FAT1, PPP1R35, MED13L, AGGF1, ENAH, TJP2, GINS2, ANXA5, PNPLA2, RBMX2, TMEM51, S100A3, SPECC1L, TCF20, CCDC9B, RSF1, STOML2, ADAMTS12, SLC20A1, NECTIN1, FCHO2, ATP6V0A2, KCNQ4, PHF10, CRIP2, HSPB1, RLIM, TANC2, SLAIN2, KCTD3, LMNA, HLA-A, FNBP1, ZNHIT6, RPRD2, MYH9, PATJ, TICRR, RPS3A, EHBP1L1, SLC12A7, HAPSTR1, SPINDOC, SIPA1L3, PLEKHA5, MBD2, RIC1, FRMD8, CEP170, LMO7, TMCC3, KIF14, CYSRT1, LMNB2, NHSL3, MAP3K4, MYADM, BACH1, MAL2, WWTR1, CLK4, MYEF2, JADE3, GATAD2A, PKP4, KAZN, PPP1R3E, SAMD4A, NKTR, MINDY2, STRN, CHAF1B, MARK3, PPP2R5E, SMG6, RELT, MID2, BLTP3A, BCL9, EIF3J, NUAK1, PAK6, RETREG2, ZYX, SPPL2B, CREB1, ZNF326, SVIL, L1CAM, C2CD2L, UNC13B, MSH3, SLC4A1AP, GTPBP4, ITPR3, PSMG1, SYDE1, TEPSIN, MRTFA, ZNF592, SLC38A1, AKT1S1, AAK1, TBC1D16, LRP10, CSNK1G1, TMEM209, FAM219B, CLASP1, NOM1, ODF2, DOCK5, MTMR1, ACSS2, DCAF8, TRIP10, WEE1, NUCB1, EIF4ENIF1, SEC61A1, PPAN, UTP18, FMNL3, PTPN3, F11R, RAB12, ADSL, CDCA3, NKAP, SMC1A, MTX3, PAFAH1B2, CAV1, MYO18A, SBDS, SEC61B, GBF1, HEXIM2, SLC35F6, RBM26, PCM1, FRYL, RALBP1, MEX3D, JMY, IGF2BP2, TONSL, PRKAR2B, CEP97, PLEKHM1, UCKL1, EHBP1, APEH, ARHGEF2, KIAA1671, GRB10, GPATCH8, FUNDC2, ROCK1, CTNNA1, MAP4, PLCD3, EEF1D, SLC26A6, GAB2, GEMIN5, CTR9, SLC12A6, CDH11, SRSF6, NDC1, ZNF609, SETD1A, PARP4, DGAT1, YBX1, SLC7A6, PRKCZ, CCAR2, CCDC25, HNRNPLL, PSMF1, TMEM44, PBRM1, LIMD1, ALKBH5, FTH1, PIP4P1, CREBZF, BCL2L12, ZNF337, USP36, TSSC4, SLC16A7, PURB, GOLGA4, ATRX, ARVCF, FAM53B, POLM, MFSD6, SNRNP200, MSN, QSOX2, ARHGAP21, EEPD1, CUL7, ZNF395, LIMK1, SRXN1, CNTROB, VAMP8, INF2, ACBD4, HNRNPD, RNF167, FLNA, BARD1, RPL22L1, DNM2, PHC3, CDC42EP4, TEX264, RPL15, RAB2B, PER1, RASL11B, PHF6, EPHB2, DIS3L2, HOOK3, MREG, PUM2, AIDA, SAC3D1, CPOX, ZFYVE19, TMX1, PELP1, ARL6IP4, SMN1, SDE2, CXCR4, DCAF5, SGTB, FGD6, DOCK6, GTF3C2, CLN6, AIFM1, TAF7, NIBAN2, TOP1, SAFB, BNIP3, HSD17B4, ZBTB9, SLC15A4, PRKAR2A, PI4K2B, RAB40C, LRPAP1, ORAI1, MAML2, MAPK1, OSBPL10, ESCO2, PRAG1, LIMA1, RPS2, MTMR9, TREX1, TNRC6A, SLC7A5, UBE2O, NIPBL, STAG2, MAF1, BLTP1, RBM17, SORBS2, SCAMP3, STARD3NL, MUC1, ACD, ILF3, TXLNG, ACIN1, S100A11, TAOK3, ITPR1, IRF2BP2, MYO9A, HELZ2, ZNF740, RIC8A, TREX2, RING1, NCBP3, PKP2, EFTUD2, HDAC1, POM121C, CHD7, FAM76A, NUCLEOLIN, NRBP1, DAPK3, ITGB4, IQGAP3, RSRC2, STAMBPL1, PHRF1, PDHA1, BLM, FMNL2, ARHGAP17, CCPG1, NSUN4, FAT4, PPP1R18, DPF2, U2AF2, KAT5, HIVEP3, DHX9, RLF, STAT1, HDAC2, ZSCAN18, PABIR2, NCAPH2, UTP3, GYS1, SCAMP4, GATAD2B, ZSWIM8, PHIP, DNAJC6, NUMBL, DEF6, HIF1A, FURIN, N4BP1, EEF2, UTP14A, SLC23A2, PRKDC, TMEM132A, PCBP1, CCDC6, CHD1, XRN2, ARRDC3, ARHGEF5, BMP4, SCNM1, TNS2, TOMM20, FOSL2, ADAM9, PRKCI, PTPN1, DDHD1, IFNGR1, ADCY9, MARK2, GGT7, CEP170B, TAOK1, PHF2, MPP2, CSTF3, MVP, ADRM1, SRSF11, NGRN, SNAP23, POP5, TMEM45B, EXTL3, ADGRG1, TOR1AIP2, CPSF7, LYST, POGZ, SRSF7, HEATR1, CAVIN2, DST, CRAMP1, ARHGEF1, PDS5A, SRSF4, GIGYF2, SNX17, LRIG1, DCK, RSL1D1, IGF1R, KRR1, ESYT2, SNX29, HSD17B7, VPS26A, MAPK3, EIF1AD, HFE, SELENOK, VAMP3, TTLL12, SLC4A7, NPM1, ROCK2, ANKRD13D, SRSF1, DEK, RB1CC1, PPP1R9A, PLEKHA2, CELSR1, SRGAP1, PRKAB2, USP28, NPDC1, PDCD5, PKN2, MTSS2, HSPBP1, SHROOM1, IL4R, SUDS3, POLR2A, KAT6A, RAPGEF2, MYBBP1A, MIEF1, UACA, DUSP6, ANKRD54, BCL9L, HUWE1, CD22, NEDD1, ACOX2, CWC22, TSC22D4, CAVIN1, HNRNPL, BCLAF3, FAM53C, DTNBP1, SHKBP1, PLD1, PRDM2, BRAF, TACC1, GOLM1, TGFB1I1, FOXN3, CLCN7, KCTD12, UNC13D, PACS2, SLC38A10, KMT2D, LMF2, RECQL4, PDLIM7, TMEM200B, TAF1, LUC7L2, MFAP1, DSG2, CYB561, PVR, TJAP1, CSNK1D, OIP5, CDS2, MEF2A, TMEM245
Column: mmc8.txt--Gene_names
Caption: Supplemental Table S4b

Paper: PMC8761777 (part 2 of 2)
